Source: Rummagene, which extracts columns of genes from supplementary tables. Genes are given as human symbols even where the study used another organism, and not in the table's order.

Genes (33): GNAO1, PRKCB, C1QTNF9, MEP1A, GNAI2, LPL, MEP1B, COL6A1, GNAI1, MAPK13, VEGFC, STAT3, FN1, PLCD1, PRKCA, PPP1CB, TGFBR2, TGFB1, TGFB3, CREB1, NPY4R, ITGB1, MMP2, SLC15A1, GNB5, SLC7A9, BAX, CD36, CD44, PTK2, SLC3A1, ITGA6, LAMC1
Column: Data_Sheet_4.XLSX-Tab_S4-Supplementary_Tab_4_Pearson_analysis_between_DEGs_and_microbes
Caption: Pearson analysis between DEGs and microbes  Click here for additional data file

Paper: PMC9204248
